Paper: PMC9732137 (part 2 of 14)
Source: Rummagene, which extracts columns of genes from supplementary tables. Genes are given as human symbols even where the study used another organism, and not in the table's order.

Column: mmc2.xlsx-KICH-gene
Caption: Supplementary data 2
Genes (2384): MAGED4, MT1A, SFRP1, GGTLC3, XG, BSN, MGST1, ROPN1L, DBH, TINAG, CYSLTR2, GABRB2, TCF21, AFMID, KRT222, ADRA2A, SLC6A2, TANGO2, AKAP5, FBXO40, TNFRSF6B, KCNE5, KRT5, DPEP1, UTP20, OR13J1, GJB7, DCDC1, EDA, C1QTNF12, MYOZ2, MUC20, NCS1, NUCB2, EVX1, KCNAB3, STAC2, MUSTN1, VSX1, DNAI7, SYNDIG1L, PROZ, IGF2, PADI4, FOXL1, ZNF711, EDAR, NRXN2, GJB3, NPHS2, GADL1, DUSP4, PPP1R16B, SAPCD1, SLC28A1, CCDC28B, GATA6, ITPRIPL2, ILDR2, STRA6, DNAAF3, B4GALNT4, SLC7A11, PRSS53, IGF2BP1, AURKA, PRAP1, CLPB, KCNS1, KCNQ5, MET, CALN1, ADAMTS10, COL28A1, TTLL11, TRO, THSD7B, UGT3A2, RHEX, CACNA2D3, BAIAP2L2, RNF183, ADRB2, GLCCI1, TMEM45B, HAMP, DNAJC12, HABP2, RAB27B, SKIDA1, ANKRD29, NXPH4, NME9, REC8, NANOS1, MRO, EML6, NGEF, KIF12, SLC14A2, IGF1, FAM89A, ADAMTS19, ODAD2, TREM2, LGALS3, DPYS, HS6ST3, CDHR1, ST6GALNAC3, PWWP3B, LRRN4, REPS2, COL2A1, CLEC4M, FAM180A, CCL16, PAH, CPXM1, ERVV-1, F3, KCNK2, DAW1, SCTR, ABCB1, HSD11B1, SERPINI1, SAMD11, CWH43, C5orf46, APOA1, MYRF, BST1, WNT10A, LEAP2, HCAR3, H2AC6, EBF2, NUDT10, SLC4A5, CFAP276, KLK7, LRRC63, PKHD1, FLT3, PAK5, KCNH7, P2RX5, FGF5, CYP27C1, ANG, TMEM37, AGAP9, ABCC2, KCNJ12, MELK, TMEM233, PAK6, NUP210L, CYP2C18, MFAP4, CAPN6, PSG9, ATOH8, DAPL1, HOGA1, SSTR3, LRRC75B, FGF14, MMP24, DRC1, GALNT14, KRT1, SHBG, UNC5D, SLC35F3, GPBAR1, MGAM2, PRR35, DNAH17, GALR1, VIL1, GPD1, CYP4F2, IL20RA, KNG1, SLC2A4, FHL2, SEMA3D, PFKFB3, IGSF5, DES, GRIA1, CPN2, KIF4A, CREB3L3, SST, GABRB1, AQP1, DSCAM, SYN3, YJEFN3, RAET1E, GATM, CHST13, SLC6A19, BMPR1B, FLRT3, C12orf75, CBLN2, RALA, DEFA1, ACTA1, FIGNL2, TH, HSPB6, ARMC3, CCDC148, EPHA4, PLCG2, CENPM, TNXB, ST3GAL6, CACNA1I, SLC7A9, BCAS4, PABPC1L, FAM24B, ACTN3, SIGLEC11, PGLYRP1, KLHL29, PKHD1L1, CLDN14, H3C8, NMUR2, S100A12, CCL23, ROS1, GOLM1, CRHR1, GSTT2, INSL3, PAQR6, A1CF, TUNAR, CLSTN2, CIMIP6, CHD5, ADAM7, DEPDC7, C2orf15, NRG4, SLC5A7, EVPLL, MAPRE2, MAB21L4, SLITRK2, TRIM10, VAX2, SAP25, IL18R1, ATP2B3, DISP3, KRTAP5-1, ACKR1, CHRDL2, SERPINF2, HSD3B2, EDARADD, ITPR2, CELF5, NDNF, ANKRD55, PTGDS, RBMXL2, LSMEM2, ANGPTL8, ACSM2B, GSDMC, EPO, DNAI1, ENPEP, GPER1, CCDC158, CELF6, PCDH15, C19orf33, TMC5, GPX3, ZDHHC23, NNT, ENO4, HAPLN2, ATP10B, SCARA5, ARSI, CTCFL, EHD3, NRG3, PTGIS, XPNPEP2, CYP8B1, TDRD1, F11, CYP26A1, C1QTNF7, SECTM1, AQP3, OTOGL, BGLAP, SERP2, INAVA, UMODL1, FAM13C, DEFA1B, MS4A1, ADAMTS6, AVPR1A, ART3, CYP11A1, EPS8, TBC1D14, PPP1R14A, CPNE6, CAMK2A, KRT23, LDLRAD1, CKM, C4orf50, C4orf51, ART1, MELTF, ARMC12, STIM1, USP44, CRYBG2, CKMT1B, DZIP1L, ELAVL2, C10orf71, KCNIP2, HAGHL, GLRA3, TMEM35A, FABP2, GCOM1, UGT1A4, EN1, ASPM, CCKAR, WFDC1, NRIP3, CCBE1, PRKCQ, LRRC14B, WNT8B, GBA3, A4GNT, PLAGL2, GINS2, AMPD3, CNMD, MYBPH, IER3, GABRG3, GRIA3, SYT9, CACNA1S, PAPLN, ITIH1, CYTIP, NEK11, TMEM38A, MTTP, SUN3, RGS8, BUB1, SLC22A24, FCRL1, GTSE1, CTSD, FOXN1, LBP, SYT14, MAP2, PPM1E, PROK2, MATN2, CLDN16, CR1L, CRABP2, EVI5L, KLK3, CFAP70, KRTDAP, VWCE, TNNT3, SYTL4, IL33R, TCEAL7, MISP, VSTM5, UGT3A1, CLEC18C, CHRM4, TM7SF2, TNFRSF13B, ABCC3, RGS7BP, LYSMD2, NWD2, ALDOB, NTS, ALB, HBM, ABCC6, AHCYL2, RPL3L, GRM6, RNF175, PDIA2, GABRB3, SLC16A11, CDH22, ACSF2, LRRK2, C1QTNF3, TMEM91, SMIM43, SACK1F, PTH1R, MMP23B, SLC35F4, WNK2, UBXN11, BACE2, SLC1A2, CDKN2A, EPCIP, FGF12, RDH5, ADH1B, ST18, TTK, ANKRD35, ATP8B4, ACSS3, SUSD4, CNDP1, CNGB3, PRSS35, GRAMD2A, CDH2, ADAMTSL1, CFD, IMPG2, PTGER1, PDP1, L1TD1, APOA2, EFHC2, HAO2, CLXN, TOP2A, TPX2, CALML3, TAFA4, ASB11, COLEC12, VCX3A, CLEC4E, VSIG8, IL11, CCL15, HSD17B2, CMTM5, EZHIP, ZBTB47, NGFR, LY6D, ITLN1, MTUS2, CRB2, STK39, CFAP206, STAP1, HTR3B, FXYD1, SLC6A17, PDE4C, ANGPTL6, CRYBB3, ERFE, VSIG2, DUSP2, LUZP2, MYO18B, NR0B2, TRPV5, PPP1R42, GSTA1, CYP21A2, RASD2, DCLK3, AMBP, CFAP119, PACSIN3, NRXN3, CASP14, VGLL3, SHMT1, UMOD, KRTAP2-3, SCARF2, LHFPL1, CDH6, TSPO2, IFITM10, NXF2, SCAMP1, NR1I3, FGB, NEU4, CALML6, NTRK3, NOL4, TMEM174, PSG5, BHMT, CHST2, GFRA1, SLC47A1, SLC13A5, NR2F1, PRLR, MCF2, MGAT4C, WNT2B, LCN10, SIX1, NHERF4, PZP, OLIG1, CORO6, AFAP1L2, HDC, PLAT, FRMD1, TSPAN7, KCNT2, TMPRSS7, ACVR1C, AOC1, AKR7L, OSTN, SERPINA4, VTN, ITIH6, MSH5, ELF5, PAK3, TNFAIP2, ATP6V1G3, CR1, THPO, RPRM, FOXD2, CEACAM6, ASB4, PKLR, CCL17, DEUP1, DLGAP5, TCP10L, ATP7A, KBTBD12, IGSF11, LRFN2, SLC36A2, TNNC2, CIDEB, MZB1, HUNK, TMEM151B, ARC, BAALC, HAAO, C5AR2, RCN3, CRHBP, SPOCK2, HOXA13, CFAP61, ONECUT2, NCALD, FABP6, GLI1, C6orf52, HTR2B, CFB, TOGARAM2, DHRS7, CCNP, CERS4, ANKRD2, TRPM3, CROCC2, CRYAA, SIX3, SLC5A12, KRT6A, ZFP57, AFF3, ARHGAP40, CLGN, F7, CD22, PGA4, ADAMTS1, EPHA7, BCAN, LAMC2, AHNAK2, SERPINA3, TRIM2, PRELP, PIH1D2, CYP4B1, COX7A1, SERPINC1, KLK1, NSUN7, ALAS2, ATP6V1B1, IL5RA, THSD7A, GPR17, KIT, TBC1D16, STAB2, CYP26C1, MYOM3, KIFC3, DZIP1, SLC22A4, CXorf65, FOXJ1, SFXN2, SMOC1, SPIRE1, TRPM1, RTP5, MRGPRF, PPFIA4, C12orf71, SNCB, GIPC2, DACH2, SHANK1, IL13RA2, CFAP52, TMEM169, CCL11, SRSF12, SLC12A3, PABPC4L, HTRA4, CHRNA6, ACSM5, LRRC38, AKNAD1, EXPH5, MUC2, POU6F2, NCAPG, SIM2, SLC13A2, ALDH4A1, DPT, PIP, ITIH2, FGF17, FGA, ANXA13, MTMR11, ITGA6, TMEM255A, IL20, CLDN10, SFTPB, ERICH5, HS3ST5, FOXP1, KCNK3, TM4SF4, SLC24A2, TTLL7, CHRD, RALGAPA2, AJAP1, GPR153, IRGM, POU5F1, PLAAT5, SRD5A2, PCSK1N, DMGDH, UGT1A9, AKAP19, WDR97, TULP2, TMPRSS11D, DRC11, TSLP, IRX5, FMO2, CEL, AGXT2, SLC17A1, SLC12A2, CPZ, NFE2, SARDH, CCNL2, AK5, HNF4G, WNK4, PROC, C1orf167, CEACAM7, FNDC5, NALF2, SPEF1, KCNH3, B3GALT2, SOSTDC1, CYP2C8, ABCG1, SLAMF9, PLA2G4B, CCDC34, CELA3B, TAC1, PHYHIPL, PHLDB1, CCN2, AGER, MUC13, ANPEP, EFHB, LHFPL4, HPSE2, CSF3, THRSP, TSPAN2, ZNF185, MYLK3, ESPN, ATP8A1, EGR3, ASB15, OLFM4, CCN1, LAMC3, DRAXIN, PTPN5, MEIOB, DNAAF19, SLC2A2, ASCL2, KCTD19, LBX2, CRACD, BKGD, CABP1, PBLD, LHX9, TRIM17, VTCN1, FGF7, GAL3ST3, SMTNL2, TLN2, MSLN, CDH7, PDZD7, EMID1, ADAD2, UBE2QL1, LGALS7B, PPP1R1A, FAM227A, WDR49, TAS2R4, PRSS50, SUSD2, ZCCHC12, C4A, APOM, PDE10A, CPA5, DCDC2, SMPDL3B, TP53AIP1, NLRP6, DAND5, COL4A6, SPATA13, DOC2B, PIPOX, KCTD16, CIMAP1B, HAL, SC5D, MOBP, HP, MSRA, VSNL1, TRIM6, CDH19, SLC16A8, ASIC4, RAB3A, CD1C, ATP6V1G2, TMEM63C, CYP1B1, CYP2B6, BIRC7, RCOR2, ST8SIA5, HTR3A, BSG, MT1G, DGKI, SPAG6, SLC25A47, KLHL41, ACSBG1, VWA5B1, OGDHL, ADH4, LRRC31, KRTAP5-4, RASL11B, TTC36, TDRD9, PDZRN4, ID1, ABCA9, SHOC1, PLSCR4, CCDC17, P2RY6, IRX2, CLDN3, APOBEC2, COX6C, DAPK1, FGFR3, DOK6, NFKBIZ, COL14A1, SCN1A, SDC2, TBC1D2, ALCAM, TGM3, UHRF1, IDO2, SDCBP2, BHMT2, VWDE, MDH1B, SIGLEC15, KNDC1, SLC44A5, NRGN, PDLIM2, GCM1, CFAP251, CUBN, PDZK1, CXCL3, HBA2, FMO3, C4B, PKIA, CFAP54, FRMPD2, KIF6, UNC45B, C14orf180, LGR6, TG, CLMP, CAPN14, H2AC25, KCTD4, GJD2, MYOCD, FAM124A, ZIC3, SIGLEC8, SFTPA2, DDC, CSGALNACT1, MSTN, MLNR, XIRP2, FSD2, NECAB2, UGT1A1, TBL1Y, KCNH6, TBX10, NEDD4L, PON3, WDR86, KIRREL2, CYP27B1, IDO1, CYP2C9, SPSB4, EYA4, PLCB1, ARAP1, CHCHD10, RGS11, SPNS3, TRIM54, CA12, PRSS3, SYNGR3, KRT14, HUS1B, CSPG5, FAM133A, FAM163B, MLXIPL, APCDD1L, PLAAT4, PRODH, LRRC9, TUBA3D, CNGB1, RBFOX3, GNB3, EFCAB5, BNIPL, ZBTB8B, CPT1B, RTL9, KCP, RGS6, AVPR2, HHIP, H2AC11, SALL2, SLC28A2, GAS2, ANGPT1, ASPA, OR1L8, SLC22A1, UPK1B, PKP1, HPCAL4, SOX11, HAS2, MEST, CAMP, PTPRJ, LRRTM1, G6PC2, SCUBE3, RSPH1, KSR2, SLC16A7, DNALI1, TEKT2, ERRFI1, LRRC7, CRTAC1, ESR2, TIMP4, EMILIN3, IQGAP2, KL, VCAM1, MYO16, FA2H, ZNF536, ALPK2, SLC27A1, SFTA2, RBP2, CYP1A1, ABCA6, CPN1, CNTNAP5, CPA4, NPR1, STK32A, ABHD2, SLC22A11, MYO10, CFHR1, GPNMB, SLC25A48, SIX4, COX6B2, RBM24, COL7A1, ERAS, IFI44, FBN3, ZNF488, NPPA, HGFAC, DHDH, LOXL4, BTBD16, KCNQ2, PCDH11X, TNNT2, PDE1C, POU2AF1, IGFN1, ADCYAP1R1, PVALB, ANO5, BCAT1, PCNX4, CFAP144, PRUNE2, TMPRSS9, FGFR4, HEPHL1, DIO1, DRC3, GATA5, ABHD12B, FMO1, MAFA, NKD1, UCP1, ENPP7, FKBP1B, TMEM213, SLC6A13, PYY, RERGL, FOXI1, ZNF714, GLYATL2, FUT3, SRPX2, NXF3, VLDLR, FGFBP1, ATP1A3, MAJIN, MXRA8, ABAT, ZYG11A, FSIP1, SLC7A13, SLC34A3, FAIM2, SULT2B1, CA3, ADRA2C, TBATA, CCL20, CKMT2, HIF3A, CTRB2, DHRS2, CIMIP2C, MAST1, FAM184B, LSAMP, CD19, LIMA1, THBS4, PRMT8, LRFN5, SMTNL1, PPP4R4, NRG2, CFHR3, HPCA, CNTN5, FRMD4B, UBQLNL, PSD3, AGT, KCNN1, PRSS2, KCNJ11, SLC22A7, MNS1, PLLP, SLC45A1, UPB1, MB, DNAJB13, CDA, FAM20A, ATP10A, CYP4F3, ATP13A5, CCNJL, PSORS1C2, GPX2, ATP2B2, ENPP6, CCDC146, SYT10, CACNA1G, IGLL5, ACY3, LY6E, TRIM29, RASGRF1, MMP19, DOCK10, NFASC, ADORA1, PCDH10, FCGBP, MUC15, CNTN1, GFAP, LGALS4, OPCML, CDCA2, DSG3, KEL, GSTA3, C4BPB, CATIP, VWA3B, UPP2, C1QL1, DRICH1, SMIM10L2B, PRODH2, KRTAP5-7, EDN1, AMPD1, ITGA10, LCNL1, RIMS4, CAMK2B, ETNK2, CYP2J2, NPAS2, TSPAN8, DEFB1, TAGLN3, E2F1, GAS1, SLC22A13, C4BPA, GXYLT2, SOX30, MYH3, PIWIL1, PTH2R, GJB2, GJB1, FOXC1, FRMD5, CDKN1C, NLGN4X, ASB5, NINJ2, SLC22A12, CPNE7, LEFTY1, C8A, HNF1A, DNAH7, SPARCL1, ABLIM2, VDR, C1orf115, ATP1A2, CXCL12, RALYL, FBXO15, AIF1L, UGT2B7, MAB21L1, LAMP3, LGR5, ARSF, KLHL3, TMEM178A, KLK4, SLC47A2, S100A9, AK4, DRC7, FAM221B, RHCG, HBA1, MS4A7, UCN2, OXGR1, SALL1, MANSC4, KRTAP5-9, GLDN, VEGFB, MT1F, GDNF, MUCL1, NSG1, MYOZ3, MLIP, SLC17A3, CFAP73, IGSF23, ERICH4, SLC1A1, HRG, SERTM2, PLIN2, RNF186, LMOD1, ACMSD, NHLH2, HNF4A, NR1H4, CLDN18, AGMO, HFM1, MYL3, SCD5, CHRDL1, NTN3, FAM111B, SH2D4A, TMEM200C, TFPI, RDH12, SLC7A7, SEMA3C, CFI, COL23A1, GGH, KHDRBS2, ODAD3, GPC5, TM6SF1, LOC102724197, TMEM33, ADAMDEC1, C3orf18, ITGAD, CDC25C, VGLL1, OXT, CDO1, TTR, FCRL2, DNAH5, SORCS1, BAIAP2L1, PITX1, INPP4B, ATP1A4, MOK, SLC5A2, SCNN1D, OLIG2, GATA1, MEIS2, RIDA, AKR1C3, DRD5, ADCY1, SACK1A, TRPC7, SLIT2, KLF14, ASCL1, GABRA2, GGACT, CYP17A1, EFCAB12, PLA2G7, KCNG2, IRX3, PRB3, TBC1D1, GDAP1L1, SCUBE2, KIF20A, CA1, WEE2, SLC38A1, SPAG5, TMEM150B, ERP27, CYP2W1, ARHGAP11A, SPATA6L, LHX4, HYAL4, GDF6, CNTNAP3B, CXorf49B, HHLA2, ZNF300, CHST9, CIMAP2, PROK1, ART5, NAALAD2, CTSE, TRIM46, MIOX, PAPPA, ANKRD30A, LEFTY2, TMIE, PGR, ASPDH, CYP2D7, SLC39A5, AKR1C2, GGT5, CHODL, ST3GAL1, NTRK1, AARD, C2orf81, ZMYND10, MEIG1, KRTAP5-3, NEURL1, DHCR7, ASPHD2, BEST3, ADRA1D, CDC20B, CPA6, SSUH2, SEC14L4, MGAT3, SLC22A6, SCARA3, SPMIP6, TPPP, ELANE, HOXD11, CLTRN, G6PC1, CTTNBP2, CCDC150, VSIG4, IRS2, PTX3, GRIN1, CACNG4, LMX1B, SLN, RCAN2, DPP10, ERVMER34-1, CPNE2, TTBK1, TM6SF2, SLC6A3, SNAP91, SERPINE2, BLACAT1, KCNK10, ALKAL2, KLRG2, VWF, PPP1R3C, CDT1, GPSM2, DTX1, ENDOU, FBP1, SUGCT, KRT16, ATP6AP2, TEKT3, IGSF9B, RIMS1, SCN8A, CDH8, BCO1, ATP6V1A, TIMD4, CTXN3, DIRAS1, TAGAP, CHRNA1, HSPA1A, PSD2, FRRS1L, DIO3, MYO1H, TMEM130, KCND2, WIF1, MT3, ELOVL4, IL17RB, NTN1, ANK2, EEF1A2, MYOZ1, MACIR, DLGAP2, CHDH, NT5DC4, HTR4, DDX25, FOXI2, SLC44A4, CLRN3, PRTN3, CYS1, SBSPON, AMY2A, NEFM, CCN6, KCNC1, CD70, ATP6V0D2, CHURC1-FNTB, B4GALT6, TNC, ANKS4B, ACE2, CFAP210, CENPU, AXDND1, PLG, CASQ1, TTC22, CFAP44, NIBAN3, TMEM26, ANOS1, SPTSSB, KLHL31, NR1I2, COLEC11, XAF1, FHDC1, AQP2, NKX6-1, SH2D6, KHK, ALDH8A1, CAMK1D, FSD1, ADGRB3, KLK6, PROM1, H1-4, CCL25, TMEM101, CUX2, ALOX12B, GLTPD2, EPS8L3, GPR83, WDR38, ENKUR, SLITRK5, SEC14L6, PNPLA1, LAMB4, CDRT4, AGXT, AHSP, TRPV1, ARHGEF33, KMO, FAM3D, HPR, ANGPTL3, LIN7A, STXBP5L, SLC2A5, NUPR1, FGF1, WNT2, PKNOX2, IL12B, SOX8, ENOX1, SLC23A1, ADCY4, CHRM1, CADM3, CAPN3, COCH, CES3, NAPSA, PTCHD4, TRH, PODXL, LIME1, OVCH1, PPEF2, PLA2G2A, CYP4A22, NLGN3, ADAMTS15, PSCA, ADCY8, CYP3A7, RGL4, PRG4, CHIT1, RAB26, DNAH6, KLHL34, UNC5CL, FLRT1, SLC12A5, GABRE, COL26A1, CKMT1A, SDK2, LRAT, CACNA1F, KRT2, CPA1, COL9A2, COL19A1, SBSN, ADAM33, RAG2, DUSP15, LDB3, AGMAT, SDS, SLFNL1, CYP3A4, JPH4, GJB4, MYBPC1, SLC5A11, PNLDC1, SLC6A11, PRKCD, POU3F4, DGKG, IFI30, RASGRP2, BBOX1, ECRG4, UBE2C, S100A2, RNF112, PLGLB1, KCNA1, TMEM59L, RNF152, CTSV, NAT2, ADGRA1, LUM, CFAP57, TBX19, CFAP53, GCNA, CDH15, CABCOCO1, GBP6, TMEM190, MYH7, CDHR2, IL18, CALML4, DNAAF1, GREM2, AEBP1, CFAP43, NDRG4, B4GALNT3, PGGHG, EAF2, SAA1, ACSBG2, SLC5A9, GJA3, FBLN5, KCNA2, AMER3, SRL, GRM1, NUTM1, OXCT1, OSR1, CCL2, PHACTR1, HCAR1, GRPR, TRIM50, ASPG, MUC12, PTGIR, EPDR1, MAPK15, GPR87, GREM1, ALPL, SCN1B, NTF3, IGF2BP3, CTRC, KRT19, PLA2G1B, NTRK2, GLI2, SLC9A2, PYROXD2, LRP2, CCDC74A, GP5, LRRIQ1, EVA1C, ST14, AMDHD1, SLC6A15, DPP6, TULP1, ENTPD3, WNT9B, SCRG1, PLA2G4F, FUOM, PGA3, TMEM151A, TCEAL6, TREH, CATSPERE, GAL3ST2, IFITM1, UGT2A3, CYP4F12, HHIPL2, ALX1, KCNG1, ADRA1A, UPP1, LIX1, CTXN2, TESPA1, INMT, CAV1, PCARE, SLC2A9, FIGN, DACT2, MMP8, PLA1A, SRRM3, BPIFB1, LGALS2, ACOT12, SLC60A1, MAP1LC3C, COL27A1, RASAL1, CCDC68, CREG2, HS6ST2, WNK3, NEIL3, TEK, FAM174B, MYH8, CHRM5, ARMH1, ASGR2, VWA3A, KRT15, HEY1, KIAA1755, PPFIBP2, ARHGAP6, CFAP95, HCN2, TWIST2, CCL19, TMEM176B, ATP6V0A4, KRT35, NDST3, SLC26A7, DYNLRB2, CERS1, N4BP3, EPX, DGKB, CFTR, CD5L, DPYSL4, ITM2C, NKAIN4, FOXA2, CDH10, MOG, GRID2, AKR1B10, SCG3, ARG1, TRIM63, DTX4, TSPAN5, TMEM132E, ASTN2, SLC38A8, RAB3C, SPTBN4, ADGRF4, PDE11A, RADX, EMCN, GCNT1, ISX, CFAP96, CCDC30, NRXN1, TMPRSS4, SPINK5, GADD45G, CLEC2L, FBLN1, PLA2G4D, COMP, CSMD1, UNC80, CCL26, PGC, RNASE4, HRK, POU2AF3, TM4SF19, SYT7, CCDC200, PRIMA1, RTN4RL2, TFAP2B, FCAMR, MT1H, RSKR, ITGB6, RBP4, PRDM7, KRTAP5-2, RGS16, P2RX3, BICC1, CST1, C1S, TUBA4B, PLA2G12B, DCLK2, FAM151A, GALNTL6, FGF18, SOX21, TRPV3, SYT17, GPM6B, LMO1, TAGLN, GRIN3B, PPP1R27, SAPCD2, MAG, ADM5, OTOA, WNT7B, FERMT1, LAD1, MYO7B, APOC1, TEX11, SLC18A2, ECEL1, SLC22A3, INSYN1, CP, ENPP3, KRT7, TNNC1, RETN, ADAM2, HYDIN, EEIG1, VIP, EXTL1, SCML4, DLEC1, STX1B, SLC12A1, CACNA1D, LCN6, GRIA4, PHKA1, LIMCH1, CNTN2, CXCL14, NMRK2, KLKB1, SERHL2, FOXM1, TOX, FRMPD4, CA4, TNS4, SLC9A3, CAPN12, IGSF10, NPHP4, SLC13A3, RBP5, TNFSF10, PHYHIP, TPRG1, GNGT1, KCND3, ENTREP1, LIMS2, MPP3, SERPINA6, OOSP1, FUT6, SLC6A4, CENPE, MAP1B, SLC15A2, KLK2, BCAS1, NPC1L1, TMC1, MYRIP, FGF9, CDK5R1, KRTAP5-8, GABBR1, C10orf67, DDN, TMEM92, HR, IL1R2, SLCO1A2, SLC22A17, ADRB1, PI16, PGA5, KLK13, AIRE, ITPKA, ATOH7, CXCL2, TRIB3, MT1X, CRH, PTCH2, COL4A5, KRT72, CLEC4D, MRC2, FAM81B, CPLX1, GPR143, CALB1, DCC, SYT4, RSPH4A, SLC5A10, ODAM, C1QL4, OR52N4, FOXA1, YBX2, HBB, PLA2G3, CCRL2, NUDT11, SLC1A7, TIPE3, USH1C, NRAP, TESMIN, KCNJ16, CLDN19, LIF, ASRGL1, DRD2, PCP4, TMEM132D, AMN, GPRIN2, FMOD, DUSP9, SLC34A1, EFHC1, STXBP6, SYNE1, NUGGC, DMRT2, CXCL1, PNMA2, VWC2, IGFBP6, NAT8, MAB21L3, FAM229A, CLCN1, HS3ST2, CFAP221, SLC23A3, GABRP, ISM2, MYO5A, SFN, ALKAL1, ASB16, ADGRD1, CXCL6, MAGEL2, CENPV, C7orf57, BNC1, OR5K2, PRRT2, SNTB1, HSD17B3, APOD, ACSM2A, GDF7, AMPH, AFM, TCERG1L, ADGRG5, NPIPA2, CADPS, PPM1L, PLIN1, HPD, FER1L5, ANO4, CYP26B1, POU2AF2, CAV2, B3GNT3, MAP7D2, SEZ6L, KCNK5, DOCK11, CPXM2, SPON1, SYNDIG1, DNAAF11, EDN2, NOSTRIN, ART4, TMPRSS11E, MIA, SLC7A10, SPEG, MYZAP, OLFM1, NOS1, CDNF, LGALS7, F2, SPIRE2, HAPLN4, VEGFD, RAB3B, ZG16B, GAB2, FABP1, KCNS2, OLAH, HNRNPU, ASCL4, C9orf50, PLA2G4E, KIF21A, MOB1B, HAVCR1, GMNC, ARK2C, AGR2, TAL2, ORM1, FAM110B, TACSTD2, PLA2R1, DCN, CLIC5, LOXHD1, SLPI, AGPAT5, CASR, RGS9, SORCS3, PCOLCE2, PAQR4, PON1, FGG, SMAD9, SGIP1, ZNF286A, FAM228A, ATP12A, C7, SPATA4, BEND4, SEC14L5, ARSJ, HBE1, SERPINB7, CYP24A1, GSTA2, ADAMTS8, MYO15B, GFRA3, HHATL, S1PR3, GNG4, ST6GALNAC5, CCDC196, CFAP91, TSNAXIP1, LIPF, GLDC, AKAP12, ELOVL7, TMEM238L, DNAI4, FAM110C, NXNL2, ZCCHC18, CARHSP1, RFPL2, MYOC, BNIP5, NPY5R, SLC34A2, GASK1B, CLNK, KANK4, CKAP2L, DCAF12L2, GDPD3, EPGN, SYT13, GRIK1, LGI1, DSC3, NPHS1, EGFL8, SLC16A9, TMEM176A, SLC26A8, LRRN4CL, GPR150, MST1, IQSEC3, ATP6V0C, SCNN1B, TMEM252, SLC4A1, SOST, FNDC11, ADCYAP1, FOXA3, CIDEC, TNNI1, CEP126, CEND1, PLTP, PLAU, IL6, IRX1, SERPINA1, ROBO3, PRICKLE2, POFUT1, SULT1E1, CYP4A11, NXF2B, SLC22A8, RIPPLY1, WT1, MT1M, CCDC33, SLC38A5, HSD17B6, PLD5, PM20D1, GYG2, GP6, TRPM5, CNNM1, CIMIP2A, CFAP45, ASS1, TMEM74, IGFBP2, TAS1R1, TRIM15, CFAP65, GPR22, GLIS1, LMO3, KBTBD11, PLEK2, TBX15, TRIM71, PYGB, GABRR2, AOX1, CGREF1, MAGEB17, S100A1, TNNI3K, SOBP, LRG1, TYRO3, CDCP1, CXorf49, PRKAG2, C1R, SMC1B, DBF4, GPRIN3, DPYSL5, TYRP1, CDHR5, PLAAT2, RHBG, PSG4, RIMS2, TMEM200A, FOXQ1, AFP, GPM6A, FAM187A, PROX1, PDGFRA, MUC6, DNAJC22, TMEM117, SH3GL3, CA7, TNFRSF17, DRD1, ETNPPL, DAO, RAMP1, XYLB, CCDC134, PCP4L1, CNTNAP2, REN, CCL18, GPR37, LYG1, FUT1, SPINK1, MORN5, SLC29A4, NEB, UGT2B28, PLEKHS1, MMP21, ELAPOR2, SHH, CKB, WDR93, SHD, GPR173, DNTT, MUCL3, OTC, GPD1L, PLXNA4, ELOA2, PLA2G2F, PARVB, PLEKHD1, HSD11B2, CREB3L1, BATF3, NTNG1, C19orf81, MAGED4B, PLCH2, HEPACAM2, SPINK7, IDNK, SLC16A4, LGSN, FTCD, CCDC7, CIPC, PNMA5, CCK, GPRC6A, SLC45A3, KIF13B, H1-7, BCL2L15, MT1E, KLHL33, CLDN2, NR3C2, PBK, SFRP5, XKR4, SPMIP8, SOD3, RGS4, UNC5A, DEPDC1, CTNNA2, ISM1, VNN1, TBC1D26, PDZK1IP1, MKI67, LILRA4, C10orf62, LPO, SLC13A1, E2F8, KATNAL2, LRRC19, NOTUM, LY6G5B, SLC26A6, SLC15A1, CHIA, SGCD, PACRG, PCDH11Y, GALNT17, HECW1, CLEC12B, IQUB, GRIN2B, GLYATL1, SSTR2, SLC26A3, VANGL2, PCYT1B, PROS1, GDF3, DOCK8, SERPING1, METTL24, PCK1, DSG2, GRIK3, KCNJ10, TTPA, CFAP99, ASIP, H2AC17, TNFRSF25, LGMN, PRSS12, UNC13C, CSRP3, MYT1, PMAIP1, GLYAT, AQP4, TAF7L, PXK, FGL1, SPNS2, MND1, GSDMB, CA2, INPP5J, GTF2A1L, CDH12, ABHD3, FCRL5, ANGPTL7, PKIB, TAS2R5, NCR3LG1, SACK1E, RAB29, PPARGC1A, IGFBPL1, LRCOL1, SLAMF1, GABRD, KLHL32, TMEM82, CYP1A2, GCKR, ACY1, DTNA, NPY1R, CLEC18A, BPI, TLDC2, PTPRO, ABCA4, CD8B2, BLK, TMT1B, STAR, SLC14A1, EXOC3L4, EYA1, CILP, ITIH4, MEGF11, S100A8, B3GALT5, BFSP2, SLC22A14, GRIK2, KCNH2, SCNN1G, NELL1, MGP, GGT1, KCND1, NPAP1, IL19, ATCAY, CCDC181, MUC5AC, UGT2B11, ID4, BPIFA2, CSDC2, SLC39A2, IL22RA1, ST8SIA2, KLHL14, NEGR1, PRND, CD9, ASIC1, KLK15, TRPC3, ZNF99, SCD, CACNA1E, LHFPL7, CCDC74B, CLEC18B, MKX, SHISAL1, LHFPL3, RS1, SLC5A8, FOXE3, FZD10, TFEC, CD207, CHST6, C2orf92
